Paper: PMC10346496
Gene lists read by software from the paper's tables and supplementary files (Rummagene). Names were converted to human gene symbols, whatever the organism studied; row order is not kept.

Column: sensors-23-06224.pdf-6-Func
Genes (10): ATP5PF F10 F11 F12 F2 F3 F5 F7 F8 F9

Column: sensors-23-06224.pdf-14-Func
Genes (9): ATP5PF F10 F11 F12 F3 F5 F7 F8 F9
